Paper: PMC8532320
Source: Rummagene, which extracts columns of genes from supplementary tables. Genes are given as human symbols even where the study used another organism, and not in the table's order.

Column: 11658_2021_Article_287.nxml--Gene
Caption: at 260 nm. Its purity was determined by a 260/280 nm absorption ratio (> **1**)  Sequences of primers used during real-time PCR reactionsANG1CCL11CXCL12IL-6PDGF-DTIMP3tPATSP-1TGF-β1VEGFGAPDH*
Genes (7): TIMP3 THBS1 CCL11 CXCL12 VEGFA IL6 PDGFD
